Paper: PMC11732816
Gene lists read by software from the paper's tables and supplementary files (Rummagene). Names were converted to human gene symbols, whatever the organism studied; row order is not kept.

Column: 12672_2025_1779_MOESM2_ESM.xlsx-Cell_cluster_marker_gene-gene
Genes (658): HLA-DOB, C1QA, MT-ND4L, ID1, HMGB2, ASPN, LY6E, LEPROTL1, AQP1, ITGB1, SFRP2, CCL2, SPI1, RPL21, SLPI, HLA-C, CD81, TMPO, SFRP4, S100A8, TXNL1, S100A10, NAMPT, PECAM1, CST6, HLA-DRB1, SLC34A2, CALM2, A2M, CD3E, AIF1, SPINT2, ADAM28, TDRD9, BCL2A1, NDRG2, AREG, CD164, FTL, NINJ1, GZMK, IRF8, MT-CO2, PFN1, FCER1G, KLRD1, VWF, MAP1B, GPR34, EFEMP1, IER3, VSIG4, AK1, MT1M, TNFAIP3, ADISSP, FLT1, FBN1, PLCG2, C16orf89, CD24, SELL, BCAM, TPO, NFKBIA, IRAG2, PTN, LHFPL6, IGFBP6, GPX1, PTGDS, COL1A1, TIGIT, POLD4, PRF1, LGALS3BP, TACSTD2, DAAM1, S100A13, ACTA2, PEBP1, FCER2, H4C3, EPHX1, FGFBP2, GPX3, ZFP36L2, APOLD1, ZCCHC12, CXCL8, SFTPB, LTB, HLA-DRA, TGFBR2, CD3G, CXCL2, UBE2J1, MT-ND3, NUSAP1, COL18A1, CD2, FCGRT, HLA-DQA2, VCAN, BRI3, CCDC144A, SGK1, GNAI2, RPS2, TIMP1, GSN, HSPD1, CXCL14, GBP5, MTCH1, WWTR1, BIK, B3GNT5, KRT19, PRSS23, TIMP3, PTGS2, S100A14, CD19, EGFL7, CSTA, ADGRL4, EPAS1, CLU, MT-CO3, SSR4, CRABP1, UBE2C, CLDN5, MMRN2, VPREB3, MARCKSL1, VIM, KCNE4, AXL, ASAH1, GLUL, CD52, CD34, TPM1, CTHRC1, CRIP2, PERP, SH3BGRL3, STMN1, BCAS4, PPP1R14A, PGF, CSRP2, RNASE6, PRCP, RPL36A, GSTP1, COX7A1, DUSP6, CRYAB, SOD2, DUSP2, RGS5, CD22, ATF3, FPR2, CPE, PRDX5, HLA-B, IGSF6, CD3D, TSC22D1, SEPTIN7, CD53, COL15A1, THBS1, LTC4S, CCL5, LCN2, RHOB, H1-5, SLCO2A1, HEG1, TMSB4X, RPL38, DERL3, CD59, IGFBP4, JUN, RPS17, CORO1A, C5AR1, RPL23A, RPL31, NOVA1, MGP, SELENOP, APOC1, BST2, RNASE1, FABP5, TSC22D3, LAPTM4A, IFNG, HIGD1B, BGN, TUBA1B, ELF3, IL7R, APOE, TM4SF1, BEX2, HLA-DQB1, SELENBP1, LPAR6, H1-4, S100A9, SPTBN1, MYLK, NHERF2, IFI6, RPL9, RNF213, CMC1, PLXDC1, S100A6, TG, CCL4, IFITM1, MYOM2, TYMS, MEF2C, TTN, COL6A1, ID4, CTSZ, PTMS, TSPAN1, TINAGL1, XCL2, HLA-DMB, SPRY1, FCER1A, FGL2, RPL37A, ACTB, RGS13, WFDC2, CCND1, HSPA1A, COXFA4L2, FCRLA, SLC11A1, CD68, PTPRC, OAZ2, SERGEF, MFAP5, MT-ND4, COXFA4L3, ARHGAP15, CAV1, LGALS3, EIF1AY, MGST3, HSPA1B, IL1B, SERPINA9, GMFG, NAPSA, CITED2, ZFP36L1, STEAP4, CST7, NICOL1, ATP1B1, UBE2S, SOD3, MT-ATP6, RPL7, ISG15, HMGB1, HBEGF, FRZB, IFITM3, KLRF1, HES1, PLPP1, RPS10, CFH, TSHR, HSP90AB1, CD37, LGALS1, C1QB, P2RX5, PSAP, ISYNA1, PLVAP, HMGN2, RPL17, C1orf162, ADIRF, NKG7, DIO2, PCLAF, SDC2, COX4I2, PCP4, CLEC7A, HSPG2, CLEC14A, COTL1, RPS26, UCP2, NPDC1, ARPC2, MKI67, FN1, ECRG4, LEF1, PLAUR, RAMP3, CD40, THBD, NMB, TOP2A, MFGE8, AP1S2, H1-3, SMIM14, SAT1, LIMD2, CD63, HHEX, TPM3, SPON2, PDZK1IP1, MYO1B, RPS3A, IGFBP2, CDH6, NBEAL1, LDB2, RPS29, CXCR4, TNFRSF13C, TCEAL8, HLA-DMA, COL3A1, ACTG1, IGFBP7, ANXA5, SELENOW, FXYD6, MZB1, TSTD1, EMP1, FHL1, ETS2, FBLN1, NNMT, GPR183, STXBP2, FCN1, TPM2, HSPB1, LAPTM5, KLF4, CYBB, RPS20, EDNRB, JCHAIN, CLDN1, CCDC80, EPCAM, RAMP2, NCOR2, ITM2A, RPL41, SOX4, VWA1, CCN2, HLA-DQA1, ITGA6, NUPR1, CXCL3, CTSD, MT-ND1, YPEL5, SERPINA1, SQSTM1, ISG20, KLRG1, CLEC2B, MT2A, PODXL, IGFBP5, JUNB, MT-ND2, POSTN, GNLY, CLIC3, GJA4, GMDS, C1R, CCR7, PLAC8, CTNNB1, RAC2, CCL20, CAVIN1, KLRB1, DUSP1, CLDN4, PLAC9, XBP1, G0S2, KLF6, HSPH1, FKBP1A, CYGB, ID3, SEPTIN4, APP, TGFB1I1, HSP90AA1, MS4A7, HMCES, SRGN, CAPG, ANXA2, BTG1, IL32, TFPI, RPS11, MT-CO1, TYMP, COL6A2, GCSAM, SLC26A7, GGT5, FOS, C1QC, GRN, FSTL1, KRT18, FBLN2, STAG3, RGCC, ARHGAP29, CD79A, CCL3L3, CAMK2N1, KRT7, TYROBP, SPARC, CALD1, FCGR2A, HLA-DRB5, COL5A1, MS4A1, RPS16, GZMA, PARP1, MUC1, KIF22, CD14, ECM1, CEBPB, ACY3, APLP2, PRR15, THY1, CLDN3, IFI27, CD7, XCL1, NOTCH3, MS4A6A, HLA-E, PDGFRB, KRT8, MT1E, MAL2, NPC2, MDK, DSTN, COL4A2, PTPRB, S100A1, COL5A2, FCGR3A, CENPF, CFP, CTSS, ENG, FAM162B, CCL4L2, SERPINF1, HYAL2, RPL39, EBF1, ZFP36, MUC15, C1S, CAVIN3, STK17B, RETN, CD36, DSP, MT1G, NR2F2, CTSC, EMCN, CFD, ASPM, HMGN1, DNAJB1, OTOS, UQCC5, ANXA1, HSP90B1, SERPINE2, FABP4, POU2AF1, RPS27, MTUS1, RPL13A, MGST2, MSMP, MIF, CD79B, CNN3, CD163, PLPP3, CALCRL, IL2RG, CHN1, RPS6, CREM, SORD, RDX, RPL34, MT-ND5, RPLP2, FGR, IFITM2, CSTB, JUND, TPPP3, LRRK2, ARHGDIB, ITGB2, ANP32B, GZMB, HMGA1, TAGLN, NTRK2, TCEAL9, CITED1, S100A4, RASD1, ALOX5AP, GNG11, RGS1, C12orf75, COL6A3, CLEC11A, PLN, PCOLCE, ITM2B, CRIP1, BEX3, CD69, HOPX, CENPM, CST3, OLR1, SAMSN1, RPS4Y1, GCSH, CCL3, H1-2, CTSB, EREG, HLA-DPA1, FTH1, SERPING1, CCN1, COL4A1, MNDA, TFF3, COL1A2, YWHAH, ALDH1A1, PCSK2, CALHM6, HCST, TCIM, TMEM88, GDF15, CLDN7, TMEM204, PHLDA1, TPX2, TUBB, CD83, SDC4, DCN, TCL1A, GAPDH, NCF1, ESD, CD9, S100B, CTSW, CHI3L1, LST1, LMNA, IYD, MYL9, CD74, LY9, S100A11, STC1, CXCL13, GNAS, PRRX1, CTSL, ID2, MT1F, CD93, VAMP5, CPQ, ESAM, H2AZ1, HLA-DPB1, SPARCL1, MT1X, BANK1, HSPA5, GZMH, LUM, MFAP4, INSR, S100A12, MGST1, LYZ, ARHGAP36, LCP1, MCAM, TCF4, LILRA5, CAVIN2, NLRP3, RPL27A
